Paper: PMC4320289
Gene lists read by software from the paper's tables and supplementary files (Rummagene). Names were converted to human gene symbols, whatever the organism studied; row order is not kept.

Column: leu2014205a.nxml--NOPHO_ALL92_and_2000
Caption: 11 SNPs were related to risk of relapse independent of other known risk factors (**Table 1**)  SNPs associated with risk of relapse discovered in both Danish and German cohortsGeneMMP7AKR1C3MPOCHGBESR1LMNB1HTR3DTMED7DYSF
Genes (9): CHGB, HTR3D, LMNB1, TMED7, ESR1, MMP7, MPO, AKR1C3, DYSF
